Paper: PMC10895680
Source: Rummagene, which extracts columns of genes from supplementary tables. Genes are given as human symbols even where the study used another organism, and not in the table's order.

Column: jm3c01874_si_002.xlsx-HierarchicalClustering_1-Unnamed_33
Genes (229): SMU1, CKM, COPE, PARP1, FEN1, TNPO1, FAF2, COPB2, EIF4A1, SCD, SMARCE1, GIT1, RAB25, GSTK1, SMARCC1, ITIH1, NSUN2, POLR2H, PABPC4, EMD, CDK1, MARS2, TTLL12, MSH6, IGF2BP3, COPA, NONO, KPNB1, CSDE1, HSPB1, COPB1, CMPK1, AP1S1, HAT1, UBAP2L, PCBP2, ISG15, CDCP1, SERPINF2, ALDH3A2, PPIH, CCAR2, AFP, PTPN2, TNPO3, RPA1, KPNA2, SEC22B, ESYT1, GC, HNRNPF, NUDCD1, PRKDC, NUBP1, DDX39A, GCN1, AP3S1, RFC5, LUC7L2, MBNL1, SUPT16H, TARDBP, EIF2A, C3, VPS4A, SRRM2, PDLIM7, PPP1CB, C4BPA, ARL1, ACO1, EIF4G2, CTNND1, IPO4, RDH11, FBL, PABPN1, CLNS1A, MCM7, EHD4, GRSF1, XPO5, TSR1, NPM3, HTATSF1, AFG2A, PLG, AP3M1, APOA1, FXR1, AIP, DNAH8, TRIM28, RBP4, KPNA6, BCAP29, TCERG1, KITLG, TRIP13, RAB13, HNRNPH1, SERPINF1, SSRP1, STAT1, HNRNPUL1, CRIP1, MCM6, CPNE1, NUBP2, PRPF31, LSG1, CTPS1, MMS19, USP11, MYLK, CSK, STK39, SNX9, NOSIP, BAG6, IGFBP2, NQO1, PPP2R5D, OCIAD2, PTGES3, EPHA2, EPS8L2, PPP6C, UCHL5, RBM26, RPA3, TF, CAMK2D, SCYL1, DTYMK, CAD, BAG2, EIF4G1, USP10, HNRNPU, CIAPIN1, GALE, SEC13, MCM3, CNOT1, ATP9A, PCBP1, NOB1, DDX47, IPO9, ARCN1, PRKACB, PTPN1, USP5, WDR82, MCM5, RBBP7, DHX30, F5, BZW1, DDX5, COPZ1, MOV10, NFKB2, DHX9, ABCE1, PHGDH, PIN1, PTK7, PPID, MYBBP1A, GSDMD, ESRP1, NUP210, NSF, POLR1C, SMN1, CSE1L, DDX17, EPPK1, ANP32E, MYO1C, OSBPL8, PRPF6, RFC4, SUPT5H, DDX46, SEC23A, ABCF2, DEK, METAP1, PPM1A, TBCD, IVD, DDX19A, HDAC1, LARP4, TSFM, KDM3B, HNRNPM, HSPA4L, SART3, GEMIN5, RTRAF, CTNNBL1, HNRNPC, GLRX3, UNC45A, POLR2L, ITIH2, DDX3X, CDH1, ALB, COPG1, MAD2L1, CKB, MAGEB2, PDCD4, SORT1, SMARCA5, OXSR1, ATIC, IMPDH2, FASTKD4, DNAJA3, EIF4A3, G3BP1, ILKAP, UMPS

Column: jm3c01874_si_002.xlsx-HierarchicalClustering_2-Unnamed_32
Genes (94): EIF4G2, NUDCD1, SEC23A, EIF4A1, UMPS, CPNE1, SMN1, DHX9, EPHA2, NSF, RFC5, AIP, SCD, KPNA2, ALDH3A2, PHGDH, DTYMK, ESYT1, MCM6, MCM3, TNPO3, ESRP1, SEC13, CAD, PARP1, CMPK1, HNRNPU, USP10, USP5, METAP1, HNRNPF, OSBPL8, PRPF31, MAGEB2, NPM3, TRIP13, TRIM28, CTNND1, FEN1, COPG1, PPID, PTPN1, PPIH, CDK1, RPA1, HTATSF1, RBM26, KPNB1, MAD2L1, COPA, EHD4, SUPT16H, IGFBP2, ARCN1, EIF4G1, TARDBP, PTGES3, CAMK2D, SMARCA5, DDX3X, NQO1, RAB25, APOA1, DEK, EMD, GCN1, VPS4A, SART3, HNRNPM, DDX46, CCAR2, PCBP2, AP3S1, LUC7L2, ARL1, FASTKD4, PLG, SSRP1, CTPS1, ATIC, NONO, IPO9, HSPB1, HNRNPH1, MBNL1, EIF4A3, PCBP1, MYO1C, SMU1, DDX5, COPB2, CKB, BAG6, COPB1

Column: jm3c01874_si_002.xlsx-MAPK_GOIs-Unnamed_21; jm3c01874_si_002.xlsx-Full_Names-Unnamed_20
Genes (8): MOV10, PPP2R5D, PPP1CB, CSK, PRKACB, CDK1, CAMK2D, HSPB1

Column: jm3c01874_si_002.xlsx-Table_3_Main_Paper_Data-Acronym
Genes (22): RPS5, RPL7, RPS14, RPS19, CDK1, EIF3J, MRPL2, PRPF8, PABPC4, RPS7, AARS1, NDUFS2, EIF3C, RPL6, RPL5, RPS27A, NQO1, RPS8, USO1, COX5A, VPS26A, RPLP0
